Paper: PMC5077176
Gene lists read by software from the paper's tables and supplementary files (Rummagene). Names were converted to human gene symbols, whatever the organism studied; row order is not kept.

Column: cb6b00371_si_002.xlsx-full_dataset-Unnamed_3
Caption: cb6b00371_si_002.xlsx
Genes (2163): AAAS, AARS1, AARSD1, ABCB7, ABCC1, ABCD3, ABCE1, ABCF1, ABCF2, ABCF3, ABHD10, ABHD14B, ABRAXAS2, ACAA2, ACACA, ACAD9, ACADM, ACADVL, ACAT1, ACAT2, ACBD3, ACIN1, ACLY, ACO2, ACOT13, ACOT7, ACOT9, ACP1, ACSL3, ACSL4, ACTG1, ACTL6A, ACTN1, ACTN4, ACTR1A, ACTR1B, ACTR2, ACTR3, ADAR, ADD1, ADGRG1, ADH5, ADK, ADNP, ADRM1, ADSL, ADSS2, AFG2A, AFG3L2, AGFG1, AGL, AGO2, AGPS, AHCY, AHNAK, AHNAK2, AHSA1, AIFM1, AIMP1, AIMP2, AIP, AJUBA, AK1, AK2, AK3, AK4, AKAP12, AKAP13, AKR1A1, AKR1B1, AKR1C2, AKR1D1, AKR7A2, ALCAM, ALDH18A1, ALDH1B1, ALDH2, ALDH3A2, ALDH7A1, ALDH9A1, ALDOA, ALDOC, ALG1, ALG13, ALPL, ALYREF, ANKLE2, ANP32A, ANP32B, ANP32E, ANPEP, ANTXR1, ANXA1, ANXA11, ANXA3, ANXA4, ANXA5, ANXA6, ANXA7, AP1B1, AP1G1, AP1M1, AP2A1, AP2B1, AP2M1, AP2S1, AP3B1, AP3D1, AP3M1, APEH, APEX1, API5, APLP2, APOB, APP, APRT, ARCN1, ARF1, ARF4, ARFGAP1, ARFGAP2, ARFIP2, ARHGAP1, ARHGAP17, ARHGDIA, ARHGEF2, ARIH1, ARIH2, ARL1, ARL2, ARL2BP, ARL3, ARL6IP5, ARMCX3, ARPC1A, ARPC1B, ARPC2, ARPC3, ARPC5, ASCC3, ASNS, ASPH, ASS1, ATAD1, ATAD3A, ATG3, ATIC, ATL2, ATL3, ATOX1, ATP1A1, ATP1B1, ATP1B3, ATP2A2, ATP2B1, ATP5F1A, ATP5F1B, ATP5F1C, ATP5F1D, ATP5MG, ATP5MK, ATP5PB, ATP5PD, ATP5PF, ATP5PO, ATP6AP2, ATP6V0C, ATP6V0D1, ATP6V1A, ATP6V1B2, ATP6V1C1, ATP6V1E1, ATP6V1H, ATXN10, ATXN2, ATXN2L, AUP1, AXL, B2M, B4GALT1, B4GALT5, BAG2, BAG3, BANF1, BASP1, BAX, BAZ1B, BCAP29, BCAP31, BCAS2, BCAT1, BCCIP, BCLAF1, BID, BIN1, BKGD, BLM, BLMH, BLVRA, BLVRB, BPNT1, BRIX1, BRK1, BSG, BST2, BTF3, BUB3, BUD23, BYSL, BZW1, BZW2, C12orf57, C1QBP, C1orf174, C1orf35, C8orf33, CAB39, CACYBP, CAD, CALD1, CALR, CALU, CAMK2D, CAMSAP2, CAND1, CANX, CAP1, CAPG, CAPN1, CAPN2, CAPNS1, CAPRIN1, CAPZA1, CAPZA2, CAPZB, CARM1, CARS1, CAST, CAT, CAV1, CAVIN1, CAVIN3, CBR1, CBS, CBX3, CBX5, CCAR1, CCAR2, CCDC124, CCDC47, CCDC51, CCDC59, CCDC6, CCDC86, CCN1, CCNK, CCPG1, CCT2, CCT3, CCT4, CCT5, CCT6A, CCT6B, CCT7, CCT8, CD109, CD2AP, CD2BP2, CD44, CD59, CD9, CDA, CDC123, CDC37, CDC42, CDC5L, CDC73, CDH13, CDH2, CDK1, CDK2, CDK4, CDK5, CDK5RAP3, CDK6, CDK9, CDKN2A, CDKN2AIP, CDV3, CELF1, CEP170, CFL1, CFL2, CHCHD3, CHD1, CHD4, CHERP, CHMP1A, CHMP2A, CHMP4B, CHMP5, CHORDC1, CIAO2A, CIAPIN1, CISD1, CISD2, CIT, CIZ1, CKAP4, CKAP5, CKB, CLASP1, CLCC1, CLIC1, CLIC4, CLINT1, CLNS1A, CLPB, CLPP, CLPTM1, CLPTM1L, CLPX, CLTA, CLTB, CLTC, CLU, CMBL, CMPK1, CNBP, CNDP2, CNN2, CNN3, CNOT1, CNOT12, CNOT9, CNP, CNPY2, COASY, COG5, COL12A1, COL1A1, COL3A1, COL4A2, COL5A1, COLGALT1, COMMD9, COMT, COPA, COPB1, COPB2, COPE, COPG1, COPS2, COPS3, COPS4, COPS5, COPS6, COPS8, COPZ1, CORO1B, CORO1C, COTL1, COX4I1, COX5A, COX5B, COX6C, COX7A2, COX7A2L, COXFA4, CPM, CPNE1, CPNE3, CPOX, CPPED1, CPS1, CPSF6, CPSF7, CPT1A, CRABP2, CRIP1, CRIP2, CRIPT, CRK, CRTAP, CRYZ, CS, CSDE1, CSE1L, CSNK1A1, CSNK2B, CSRP1, CSRP2, CSTB, CSTF3, CTBP2, CTH, CTNNA1, CTNNA2, CTNNB1, CTNNBL1, CTNND1, CTPS1, CTSA, CTSB, CTSC, CTSD, CTSZ, CTTN, CUL2, CUL3, CUL4A, CUL4B, CUTA, CWC15, CWF19L1, CXCR4, CYB5B, CYB5R1, CYB5R3, CYC1, CYCS, CYP51A1, CYRIB, CZIB, DAB2, DAD1, DAP3, DARS2, DAZAP1, DBI, DBN1, DBNL, DCK, DCPH1, DCPS, DCTN2, DCTN3, DCTN4, DCTPP1, DCUN1D1, DDB1, DDB2, DDOST, DDX1, DDX17, DDX18, DDX20, DDX21, DDX23, DDX24, DDX27, DDX42, DDX46, DDX47, DDX5, DDX50, DDX52, DDX54, DDX56, DDX6, DECR1, DEK, DFFA, DHCR7, DHFR, DHPS, DHRS4, DHX15, DHX16, DHX30, DHX36, DHX37, DHX9, DIABLO, DIAPH1, DIAPH3, DIDO1, DIMT1, DIP2B, DIS3, DKC1, DLAT, DLD, DLST, DNAAF5, DNAJA1, DNAJA2, DNAJA3, DNAJB1, DNAJB11, DNAJB4, DNAJC10, DNAJC13, DNAJC2, DNAJC7, DNAJC8, DNAJC9, DNASE2, DNM1, DNM1L, DNM2, DNMT1, DPM1, DPM3, DPP3, DPYSL2, DPYSL3, DRAP1, DRG1, DRG2, DSG2, DSP, DSTN, DTYMK, DUSP12, DUSP3, DUT, DYNC1H1, DYNC1I2, DYNC1LI1, DYNC1LI2, DYNLRB1, EBF2, EBNA1BP2, EBP, ECH1, ECHS1, ECI2, ECPAS, EDC4, EDF1, EDIL3, EEA1, EEF1A2, EEF1B2, EEF1D, EEF1E1, EEF1G, EEF2, EFHD2, EFTUD2, EGFR, EHD1, EHD2, EHD4, EIF1AD, EIF2A, EIF2AK2, EIF2B1, EIF2B2, EIF2B3, EIF2B4, EIF2B5, EIF2S1, EIF2S2, EIF3A, EIF3B, EIF3D, EIF3E, EIF3F, EIF3G, EIF3I, EIF3J, EIF3K, EIF3M, EIF4A1, EIF4A3, EIF4B, EIF4E, EIF4E2, EIF4G1, EIF4G2, EIF4H, EIF5, EIF5B, EIF6, ELAC2, ELAVL1, ELOB, ELOC, ELOVL1, ELOVL5, ELP1, ELP3, EMC1, EMC2, EMD, EMG1, ENAH, ENG, ENO1, ENO2, ENO3, ENOPH1, ENSA, ENY2, EPB41L2, EPHX1, EPPK1, EPRS1, ERAL1, ERGIC1, ERH, ERLIN2, ERO1A, ERP29, ERP44, ESD, ESYT1, ESYT2, ETF1, ETFA, ETFB, EWSR1, EXOSC10, EXOSC2, EXOSC4, EXOSC6, EXOSC7, EXOSC9, EZR, F11R, FABP5, FADS1, FAF1, FAF2, FAHD2A, FAM107B, FAM120A, FAM162A, FAM3C, FAM50A, FANCI, FARSA, FARSB, FASN, FASTKD4, FAU, FBL, FDPS, FEN1, FERMT2, FGF2, FH, FHL1, FHL2, FHL3, FIP1L1, FIS1, FKBP10, FKBP11, FKBP1A, FKBP2, FKBP3, FKBP4, FKBP8, FKBP9, FLII, FLNA, FLNB, FLNC, FLOT1, FLOT2, FLYWCH2, FN1, FNTA, FSCN1, FSTL1, FTH1, FTL, FTSJ3, FUBP1, FUBP3, FUS, FXR1, FXR2, G3BP1, G3BP2, G6PD, GALE, GALNT2, GANAB, GAPDH, GAPVD1, GAR1, GART, GATAD2B, GATD3, GBA1, GBE1, GBF1, GBP2, GCDH, GCLC, GCLM, GCN1, GDI1, GDI2, GEMIN4, GEMIN5, GEMIN7, GET3, GFM1, GFPT1, GFUS, GGCT, GGH, GHITM, GIGYF2, GIPC1, GLB1, GLIPR2, GLO1, GLOD4, GLRX, GLRX3, GLRX5, GLS, GLYR1, GMFB, GMPPA, GMPPB, GMPS, GNAI2, GNAS, GNB1, GNE, GNG12, GNG5, GNL1, GNL3, GNPDA1, GNPDA2, GNPNAT1, GNS, GOLGA2, GOLIM4, GOLT1B, GORASP2, GOT1, GOT2, GPC1, GPD2, GPHN, GPI, GPKOW, GPRC5A, GPS1, GRB2, GRHPR, GRN, GRPEL1, GRSF1, GRWD1, GSN, GSR, GSS, GSTK1, GSTM1, GSTM3, GSTO1, GSTP1, GTF2A2, GTF2E1, GTF2F1, GTF2F2, GTF2I, GTF3C4, GTPBP4, GUK1, GYG1, H1-1, H1-10, H1-2, H1-4, H1-5, H3C1, H3C15, H4C1, HACD3, HACL2, HADH, HADHA, HADHB, HARS1, HAT1, HBS1L, HCFC1, HDAC1, HDAC2, HDDC2, HDGF, HDHD5, HDLBP, HEATR1, HEATR3, HEBP1, HELLS, HEXA, HEXB, HEXIM1, HGS, HIBADH, HIBCH, HIGD2A, HINT1, HINT2, HK1, HK2, HLA-A, HLA-B, HM13, HMGA1, HMGB1, HMGB2, HMGB3, HMGCS1, HMOX1, HMOX2, HNRNPA0, HNRNPA2B1, HNRNPA3, HNRNPAB, HNRNPC, HNRNPD, HNRNPDL, HNRNPF, HNRNPH1, HNRNPH2, HNRNPH3, HNRNPK, HNRNPL, HNRNPLL, HNRNPM, HNRNPR, HNRNPU, HNRNPUL1, HP1BP3, HPRT1, HSBP1, HSD17B10, HSD17B4, HSP90AA1, HSP90AB1, HSP90B1, HSPA13, HSPA14, HSPA1A, HSPA4, HSPA4L, HSPA5, HSPA8, HSPA9, HSPB1, HSPBP1, HSPD1, HSPE1, HSPG2, HSPH1, HTATIP2, HTRA1, HTT, HUWE1, HYOU1, IARS1, IARS2, IDE, IDH1, IDH2, IDH3A, IDH3B, IDH3G, IDI1, IER3IP1, IFRD1, IGF2BP1, IGF2BP3, IGF2R, IGFBP7, IK, ILF2, ILF3, ILK, IMMT, IMPA1, IMPA2, IMPDH1, IMPDH2, INF2, INPPL1, INTS3, IPO4, IPO5, IPO7, IPO8, IPO9, IQGAP1, IRF2BP2, ISG15, ISOC1, IST1, ITGA3, ITGA5, ITGAV, ITGB1, ITPA, ITPR1, IVD, JAGN1, JPT1, JUP, KARS1, KCTD12, KDM1A, KGD4, KHDRBS1, KHSRP, KIF20A, KIF23, KIF2A, KIF5B, KLC2, KPNA2, KPNA3, KPNA4, KPNB1, KRR1, KRT18, KTN1, KYNU, L1CAM, LAGE3, LAMC1, LAMP1, LAMP2, LAMTOR1, LAMTOR3, LAMTOR5, LANCL1, LAP3, LARP1, LARP4, LARS1, LARS2, LASP1, LBR, LCLAT1, LDHA, LDHB, LEMD2, LEO1, LETM1, LGALS1, LGALS3, LGALS3BP, LIG3, LIMA1, LIMCH1, LLPH, LMAN1, LMAN2, LMNA, LMNB1, LMNB2, LMO7, LNPEP, LONP1, LPCAT1, LPP, LRBA, LRPAP1, LRPPRC, LRRC40, LRRC47, LRRC59, LRRFIP1, LRRFIP2, LSG1, LSM12, LSM3, LSM5, LSM6, LTA4H, LUC7L2, LUC7L3, LUZP1, LYPLA1, LZIC, MACROD1, MACROH2A1, MAGED2, MAGOHB, MAGT1, MANF, MAP1B, MAP1S, MAP2K1, MAP2K2, MAP2K7, MAP4, MAP7, MAPK1, MAPK14, MAPK1IP1L, MAPK3, MAPRE1, MARCKS, MARCKSL1, MARK2, MAT2A, MAT2B, MATR3, MAZ, MBNL1, MBOAT7, MCAM, MCAT, MCCC2, MCM2, MCM3, MCM4, MCM5, MCM6, MCM7, MCMBP, MCTS1, MDH1, MDH2, MDN1, ME1, MED1, MED15, MESD, METAP1, METAP2, METTL3, MFAP1, MGST1, MIF, MIX23, MKI67, MMS19, MOGS, MORF4L2, MOV10, MPDU1, MPG, MPST, MRC2, MRE11, MRI1, MRPL11, MRPL13, MRPL14, MRPL15, MRPL17, MRPL19, MRPL21, MRPL22, MRPL3, MRPL37, MRPL38, MRPL4, MRPL43, MRPL44, MRPL46, MRPL47, MRPL49, MRPL50, MRPS2, MRPS23, MRPS27, MRPS28, MRPS34, MRPS7, MRRF, MRTO4, MSH2, MSI2, MSN, MSTO1, MT-ATP8, MT-CO2, MTAP, MTCH1, MTCH2, MTDH, MTHFD1, MTHFD1L, MTOR, MTPN, MTR, MTREX, MTRR, MVP, MYADM, MYBBP1A, MYDGF, MYG1, MYH10, MYH14, MYH9, MYL6, MYL9, MYO19, MYO1B, MYO1C, MYO1E, MYO5C, MYOF, N4BP1, NAA15, NAA38, NAA50, NACA, NADK2, NAE1, NAGK, NANS, NAP1L1, NAPA, NAPG, NARS1, NASP, NAT10, NAXE, NCAPD2, NCAPG, NCAPH, NCBP1, NCEH1, NCKAP1, NCLN, NCSTN, NDRG3, NDUFA13, NDUFA6, NDUFA9, NDUFAB1, NDUFB10, NDUFS1, NDUFS2, NDUFS3, NDUFS6, NDUFV2, NELFB, NELFCD, NES, NEU1, NFS1, NGDN, NHERF1, NHLRC2, NHP2, NIBAN1, NIBAN2, NIF3L1, NIFK, NIN, NIP7, NIPSNAP1, NIT2, NLE1, NLN, NMD3, NME1, NME3, NME7, NMT1, NNMT, NNT, NOC2L, NOC3L, NOC4L, NOL11, NOL6, NOLC1, NOMO1, NONO, NOP10, NOP16, NOP2, NOP58, NOSIP, NOTCH2, NPEPPS, NPLOC4, NPM1, NPM3, NPR3, NQO1, NR3C1, NRAS, NRDC, NSA2, NSDHL, NSF, NSFL1C, NSUN2, NUBP1, NUBP2, NUCB1, NUCB2, NUCLEOLIN, NUDC, NUDCD2, NUDT21, NUDT5, NUFIP2, NUMA1, NUP107, NUP133, NUP153, NUP155, NUP160, NUP188, NUP205, NUP210, NUP214, NUP35, NUP37, NUP43, NUP50, NUP54, NUP62, NUP85, NUP88, NUP93, NUP98, NUTF2, NXN, OAT, OCIAD1, OGDH, OGFOD1, OGT, OLA1, OPA1, OSBP, OSBPL10, OTUB1, OTUD6B, OTULIN, OXA1L, OXCT1, OXSR1, P3H1, P3H3, P3H4, P4HA1, P4HA2, P4HB, PA2G4, PAAF1, PABPC1, PABPC4, PABPN1, PACSIN2, PACSIN3, PAF1, PAFAH1B1, PAFAH1B2, PAFAH1B3, PAICS, PAIP1, PAK2, PALLD, PAM16, PAPSS1, PAPSS2, PARK7, PARP1, PARVA, PAWR, PBK, PC, PCBP1, PCBP2, PCID2, PCK2, PCMT1, PCNA, PCNP, PCOLCE, PCYOX1, PDAP1, PDCD10, PDCD11, PDCD4, PDCD5, PDCD6, PDCD6IP, PDE12, PDE3A, PDHA1, PDHB, PDHX, PDIA3, PDIA4, PDIA6, PDLIM1, PDLIM5, PDLIM7, PDS5A, PDS5B, PDXDC1, PDXK, PEBP1, PELO, PELP1, PEPD, PES1, PEX19, PFAS, PFDN1, PFDN2, PFDN5, PFDN6, PFKL, PFKM, PFKP, PFN1, PFN2, PGAM1, PGAM5, PGD, PGK1, PGLS, PGM1, PGM2, PGM3, PGP, PGRMC1, PGRMC2, PHAX, PHB1, PHB2, PHF5A, PHF6, PHGDH, PHIP, PHPT1, PICALM, PIGS, PIK3R4, PIN1, PIN4, PIR, PITPNA, PITPNB, PITRM1, PKM, PLA2G4A, PLAA, PLCB3, PLD3, PLEC, PLEKHA5, PLIN3, PLOD1, PLOD2, PLOD3, PLRG1, PLS3, PMM2, PMPCA, PMPCB, PMVK, PNN, PNP, PNPO, PNPT1, PODXL, POFUT1, POGLUT2, POLD1, POLD2, POLDIP2, POLE4, POLR1C, POLR2B, POLR2C, POLR2E, POLR2H, POLR2L, POLRMT, PON2, POP1, POR, PPA1, PPA2, PPAN, PPAT, PPHLN1, PPIA, PPIB, PPIC, PPID, PPIH, PPIL1, PPM1G, PPME1, PPP1CA, PPP1CB, PPP1CC, PPP1R12A, PPP1R14B, PPP1R7, PPP2R1A, PPP2R2A, PPP2R5D, PPP3CA, PPP5C, PPP6C, PPP6R3, PPT1, PQBP1, PRCP, PRDX1, PRDX2, PRDX3, PRDX4, PRDX5, PRDX6, PREP, PRKACA, PRKAR1A, PRKAR2A, PRKCA, PRKCSH, PRKDC, PRKRA, PRMT1, PRMT3, PRMT5, PRPF19, PRPF3, PRPF31, PRPF40A, PRPF6, PRPF8, PRPSAP1, PRPSAP2, PRRC1, PRRC2C, PSAP, PSAT1, PSIP1, PSMA1, PSMA2, PSMA3, PSMA4, PSMA5, PSMA6, PSMB1, PSMB2, PSMB3, PSMB4, PSMB5, PSMB6, PSMB7, PSMC1, PSMC2, PSMC3, PSMC4, PSMC5, PSMC6, PSMD1, PSMD11, PSMD12, PSMD13, PSMD14, PSMD2, PSMD3, PSMD4, PSMD5, PSMD6, PSMD7, PSMD8, PSMD9, PSME1, PSME2, PSME3, PSME4, PSMG1, PSMG3, PSPC1, PSPH, PTBP1, PTGES2, PTGES3, PTGFRN, PTGR1, PTMS, PTPA, PTPMT1, PTPN1, PTPN11, PTRH2, PURB, PUS1, PUS7, PVR, PWP2, PXDN, PXN, PYCR1, PYCR2, PYCR3, PYGL, PYM1, QDPR, RAB10, RAB14, RAB18, RAB1A, RAB22A, RAB34, RAB3GAP1, RAB3GAP2, RAB5A, RAB5B, RAB5C, RAB6A, RAB7A, RAB8A, RACGAP1, RACK1, RAD21, RAD23A, RAD23B, RAD50, RAE1, RALA, RALY, RAN, RANBP1, RANBP2, RANBP3, RANGAP1, RAP1GDS1, RARS1, RAVER1, RBBP4, RBM12, RBM14, RBM17, RBM22, RBM25, RBM26, RBM28, RBM3, RBM39, RBM42, RBM8A, RBMX, RBX1, RCC1, RCC2, RCL1, RCN1, RDH11, RDX, RECQL, REEP5, RELA, REXO2, REXO4, RFC2, RFC3, RFC4, RFC5, RFT1, RHEB, RHOC, RHOG, RING1, RMDN3, RNF213, RNH1, RNPEP, RNPS1, RO60, ROCK2, RPA1, RPL10A, RPL11, RPL12, RPL13, RPL13A, RPL14, RPL15, RPL17, RPL18, RPL18A, RPL19, RPL21, RPL22, RPL23, RPL23A, RPL24, RPL27, RPL27A, RPL28, RPL29, RPL3, RPL30, RPL31, RPL32, RPL34, RPL35, RPL35A, RPL36, RPL37A, RPL38, RPL4, RPL5, RPL6, RPL7, RPL7A, RPL7L1, RPL8, RPL9, RPLP1, RPLP2, RPN1, RPN2, RPRD1A, RPRD1B, RPS11, RPS12, RPS13, RPS14, RPS15, RPS15A, RPS16, RPS18, RPS19, RPS2, RPS20, RPS21, RPS23, RPS24, RPS25, RPS27, RPS28, RPS29, RPS3, RPS3A, RPS5, RPS6, RPS7, RPS8, RPS9, RPUSD2, RRBP1, RRM1, RRM2, RRP12, RRP15, RRP1B, RRP7A, RRP8, RRP9, RRS1, RSL1D1, RSU1, RTCB, RTF1, RTF2, RTN3, RTN4, RTRAF, RUVBL1, RUVBL2, S100A10, S100A11, S100A13, S100A16, S100A2, S100A4, S100A6, SACM1L, SAE1, SAFB, SAFB2, SAMM50, SAR1A, SART1, SART3, SBDS, SCAMP3, SCAMP4, SCARB2, SCCPDH, SCFD1, SCP2, SCPEP1, SCRIB, SCRN1, SCYL1, SDAD1, SDCBP, SDF4, SDHA, SDHB, SEC13, SEC16A, SEC22B, SEC23A, SEC23B, SEC23IP, SEC24A, SEC24C, SEC24D, SEC31A, SEC61A1, SEC61B, SEC63, SEL1L, SELENBP1, SELENOI, SEPHS1, SEPTIN10, SEPTIN11, SEPTIN7, SEPTIN9, SERBP1, SERPINB1, SERPINB5, SERPINB6, SERPINH1, SET, SF1, SF3A1, SF3A2, SF3A3, SF3B1, SF3B2, SF3B3, SF3B5, SF3B6, SFN, SFPQ, SFXN1, SFXN3, SGTA, SH3BGRL, SH3BGRL3, SH3GL1, SHMT1, SHMT2, SKIC2, SKIC3, SKIC8, SKP1, SLC16A3, SLC1A5, SLC25A1, SLC25A10, SLC25A11, SLC25A13, SLC25A24, SLC25A3, SLC25A4, SLC25A5, SLC25A6, SLC29A1, SLC2A1, SLC30A1, SLC35B2, SLC38A1, SLC38A5, SLC39A14, SLC3A2, SLC4A1AP, SLC7A5, SLIRP, SLTM, SMAD2, SMARCC1, SMC1A, SMC2, SMC3, SMC4, SMN1, SMNDC1, SMS, SMU1, SNAP23, SNCA, SND1, SNRNP200, SNRNP40, SNRNP70, SNRPA, SNRPA1, SNRPB2, SNRPC, SNRPD1, SNRPD2, SNRPD3, SNRPE, SNRPF, SNRPG, SNU13, SNW1, SNX1, SNX12, SNX2, SNX3, SNX6, SNX9, SOAT1, SOD1, SOD2, SON, SORD, SPAG9, SPCS2, SPCS3, SPECC1, SPR, SPTAN1, SPTBN1, SPTBN2, SQSTM1, SRA1, SRI, SRM, SRP14, SRP54, SRP68, SRP72, SRP9, SRPK1, SRPK2, SRPRA, SRPRB, SRRM1, SRRM2, SRRT, SRSF1, SRSF3, SRSF5, SRSF6, SRSF7, SRSF9, SRXN1, SSB, SSBP1, SSR1, SSR4, SSRP1, STAM, STARD9, STAT1, STAT3, STIP1, STMN1, STOM, STOML2, STRAP, STT3A, STT3B, STUB1, STXBP1, STXBP3, SUB1, SUCLA2, SUCLG1, SUCLG2, SUGT1, SUMF2, SUMO1, SUPT16H, SUPT5H, SURF4, SYAP1, SYMPK, SYNCRIP, SYNE1, SYPL1, TACO1, TAF15, TAF9, TAGLN, TAGLN2, TALDO1, TANC1, TARDBP, TARS1, TARS2, TAX1BP3, TBC1D15, TBC1D5, TBCA, TBCD, TBCE, TBL2, TBL3, TCEA1, TCERG1, TCOF1, TCP1, TECR, TELO2, TES, TFAM, TFB2M, TFG, TFRC, TGFBI, TGM2, THG1L, THOC2, THOC3, THOP1, THRAP3, THUMPD1, TIMM13, TIMM44, TIMM50, TIMM8A, TIMM9, TJP1, TKFC, TKT, TLN1, TM9SF2, TMBIM6, TMCO1, TMED1, TMED10, TMED3, TMED7, TMED9, TMEM106B, TMEM109, TMEM201, TMEM214, TMEM263, TMEM33, TMEM41B, TMEM43, TMEM65, TMEM70, TMOD3, TMPO, TMSB10, TMX1, TMX3, TNC, TNPO1, TNPO3, TOM1, TOMM22, TOMM34, TOMM40, TOMM70, TOP1, TOP2A, TOP2B, TOR1AIP1, TOR1AIP2, TP53BP1, TPD52, TPD52L1, TPD52L2, TPI1, TPM1, TPM2, TPM3, TPM4, TPP1, TPP2, TPR, TPT1, TRA2A, TRA2B, TRAF2, TRAM1, TRAP1, TRAPPC3, TRIM23, TRIM25, TRIM28, TRIM4, TRIO, TRIP10, TRIP12, TRIP13, TRIP6, TRMT1, TRMT10C, TRMT112, TRNT1, TSFM, TSG101, TSLIG3A, TSLIG3B, TSN, TSNAX, TSR1, TTC1, TTC38, TTC9C, TTLL12, TTN, TUBA4A, TUBB, TUBB2B, TUBB3, TUBB4A, TUBB4B, TUBB6, TUBGCP2, TUFM, TWF1, TWF2, TXLNA, TXN, TXNDC12, TXNDC17, TXNDC5, TXNDC9, TXNL1, TXNRD1, TYMS, U2AF2, U2SURP, UAP1, UBA1, UBA2, UBA6, UBAP2, UBAP2L, UBE2A, UBE2C, UBE2G1, UBE2H, UBE2I, UBE2K, UBE2L3, UBE2M, UBE2N, UBE2T, UBE2V2, UBE2Z, UBFD1, UBL4A, UBL7, UBLCP1, UBQLN1, UBQLN2, UBQLN4, UBR4, UBXN1, UCHL3, UCHL5, UCK2, UFC1, UFD1, UFL1, UFM1, UGDH, UGGT1, UGP2, UHRF1, UMPS, UNC45A, UPF1, UPF2, UQCRB, UQCRC1, UQCRC2, UQCRQ, UROD, USO1, USP10, USP14, USP39, USP5, USP7, UTP14A, UTP15, UTP18, VAPA, VAPB, VARS1, VASN, VASP, VAT1, VBP1, VCL, VCP, VDAC1, VDAC2, VDAC3, VIM, VIRMA, VPS26A, VPS29, VPS35, VPS4B, VRK1, VTA1, WARS1, WASHC4, WASHC5, WBP11, WBP2, WDR1, WDR12, WDR18, WDR3, WDR36, WDR4, WDR43, WDR5, WDR70, WDR74, WDR77, WDR82, WNK1, XPNPEP1, XPO1, XPO5, XPO7, XPOT, XRCC5, XRCC6, YARS1, YARS2, YBX1, YBX3, YIF1A, YIPF4, YKT6, YTHDF2, YTHDF3, YWHAB, YWHAE, YWHAG, YWHAH, YWHAQ, YWHAZ, YY1, ZC3H13, ZC3H15, ZC3H4, ZC3HAV1, ZFPL1, ZFR, ZMPSTE24, ZNF207, ZNF326, ZNF512, ZNF622, ZNRD2, ZRANB2, ZW10, ZYX

Column: cb6b00371_si_002.xlsx-at_least_2_vv_in_0_day-Unnamed_0
Caption: cb6b00371_si_002.xlsx
Genes (1177): AAAS, AARS1, ABCE1, ABCF1, ABCF2, ABCF3, ACAA2, ACACA, ACADM, ACADVL, ACAT1, ACAT2, ACIN1, ACLY, ACO2, ACP1, ACSL3, ACTG1, ACTN1, ACTN4, ACTR1A, ACTR2, ACTR3, ADAR, ADH5, ADK, ADNP, ADRM1, ADSL, AGPS, AHCY, AHNAK, AHSA1, AIFM1, AIMP1, AK1, AK2, AKAP12, AKR1A1, AKR1B1, AKR1C2, AKR7A2, ALDH18A1, ALDH1B1, ALDH2, ALDH3A2, ALDH7A1, ALDH9A1, ALDOA, ALDOC, ALYREF, ANP32A, ANP32B, ANP32E, ANXA1, ANXA11, ANXA3, ANXA4, ANXA5, ANXA6, AP1B1, AP1G1, AP2A1, AP2B1, APEH, APEX1, API5, APRT, ARCN1, ARF1, ARF4, ARHGAP1, ARHGAP17, ARHGDIA, ARL1, ARL2, ARL3, ARL6IP5, ARPC1B, ARPC2, ARPC3, ASNS, ATAD3A, ATIC, ATP1A1, ATP1B1, ATP1B3, ATP2A2, ATP5F1A, ATP5F1B, ATP5F1C, ATP5MG, ATP5MK, ATP5PB, ATP5PF, ATP5PO, ATP6V1A, ATXN10, ATXN2L, B2M, BAG3, BANF1, BASP1, BCAP31, BCAT1, BCCIP, BCLAF1, BLM, BLMH, BLVRB, BRIX1, BSG, BTF3, BUB3, BZW1, BZW2, C1QBP, CAB39, CACYBP, CAD, CALD1, CALR, CALU, CAND1, CANX, CAP1, CAPG, CAPN2, CAPNS1, CAPRIN1, CAPZA1, CAPZA2, CAPZB, CARS1, CAST, CAT, CAVIN1, CAVIN3, CBR1, CBS, CBX3, CCAR2, CCDC86, CCT2, CCT3, CCT4, CCT5, CCT6A, CCT7, CCT8, CD2AP, CD44, CDC123, CDC37, CDC42, CDC5L, CDC73, CDK1, CDK5, CDKN2A, CDV3, CELF1, CFL1, CHD4, CHORDC1, CISD2, CKAP4, CKAP5, CKB, CLIC1, CLINT1, CLPTM1, CLPTM1L, CLPX, CLTA, CLTC, CMBL, CMPK1, CNBP, CNDP2, CNN2, CNN3, CNOT1, CNOT12, CNPY2, COL1A1, COL3A1, COLGALT1, COMMD9, COPA, COPB1, COPB2, COPG1, COPS2, COPS3, COPS4, COPS5, COPS6, COPZ1, COTL1, COX4I1, COX5B, COX6C, CPNE1, CPS1, CPSF6, CPSF7, CPT1A, CRIP2, CRTAP, CS, CSDE1, CSE1L, CSNK1A1, CSNK2B, CSRP1, CSRP2, CSTB, CTNNA1, CTNNA2, CTNNB1, CTNNBL1, CTNND1, CTPS1, CTSD, CTSZ, CTTN, CUL4B, CYB5R3, CYC1, CYCS, DAB2, DAD1, DAP3, DARS2, DBI, DBN1, DCTN2, DCTPP1, DDB1, DDOST, DDX1, DDX17, DDX18, DDX21, DDX23, DDX42, DDX46, DDX47, DDX5, DDX6, DECR1, DEK, DFFA, DHX15, DHX30, DHX9, DIAPH1, DIS3, DKC1, DLAT, DLD, DLST, DNAJA1, DNAJB1, DNM1, DNM1L, DNM2, DNMT1, DPYSL2, DPYSL3, DRG1, DSG2, DSP, DSTN, DTYMK, DUT, DYNC1H1, DYNC1LI2, ECH1, ECHS1, ECPAS, EDF1, EDIL3, EEF1A2, EEF1B2, EEF1D, EEF1G, EEF2, EFHD2, EFTUD2, EGFR, EHD2, EHD4, EIF2A, EIF2B1, EIF2S1, EIF2S2, EIF3A, EIF3B, EIF3D, EIF3E, EIF3F, EIF3G, EIF3I, EIF3J, EIF3M, EIF4A1, EIF4A3, EIF4B, EIF4E, EIF4G1, EIF4G2, EIF4H, EIF5, EIF5B, EIF6, ELAC2, ELAVL1, ELOB, EMD, EMG1, ENAH, ENO1, ENO3, ENSA, EPHX1, EPPK1, EPRS1, ERGIC1, ERH, ERLIN2, ERO1A, ERP29, ESD, ESYT1, ETF1, ETFA, ETFB, EWSR1, EXOSC2, EXOSC4, EZR, FABP5, FAF2, FAM120A, FAM50A, FARSA, FARSB, FASN, FASTKD4, FBL, FDPS, FEN1, FERMT2, FH, FHL2, FIS1, FKBP10, FKBP1A, FKBP2, FKBP4, FLII, FLNA, FLNB, FLNC, FSCN1, FTH1, FUBP1, FUBP3, FUS, FXR1, G3BP1, G6PD, GALNT2, GANAB, GAPDH, GAR1, GART, GBE1, GCLM, GCN1, GDI2, GEMIN5, GET3, GFM1, GFPT1, GFUS, GHITM, GLO1, GLOD4, GLRX3, GLS, GMPS, GNAI2, GNL3, GOT1, GOT2, GPI, GPS1, GRB2, GRPEL1, GRSF1, GSR, GSTM1, GSTM3, GSTO1, GSTP1, GTF2F1, GTF2I, GTPBP4, H1-1, H1-10, H1-4, H1-5, H3C1, H4C1, HACD3, HADHA, HADHB, HARS1, HCFC1, HDAC2, HDGF, HDLBP, HEATR1, HEXB, HINT1, HK1, HLA-A, HM13, HMGA1, HMGB1, HMGB2, HNRNPA0, HNRNPA2B1, HNRNPA3, HNRNPAB, HNRNPC, HNRNPD, HNRNPDL, HNRNPF, HNRNPH1, HNRNPH3, HNRNPK, HNRNPL, HNRNPLL, HNRNPM, HNRNPR, HNRNPU, HNRNPUL1, HP1BP3, HPRT1, HSBP1, HSD17B10, HSD17B4, HSP90AA1, HSP90AB1, HSP90B1, HSPA1A, HSPA4, HSPA4L, HSPA5, HSPA8, HSPA9, HSPB1, HSPD1, HSPE1, HSPH1, HTRA1, HUWE1, HYOU1, IARS1, IDH1, IDH2, IDH3A, IDH3B, IGF2BP1, IGF2BP3, IGF2R, ILF2, ILF3, ILK, IMMT, IMPDH1, IMPDH2, IPO4, IPO5, IPO7, IPO9, IQGAP1, IRF2BP2, ITGA3, ITGA5, ITGB1, JUP, KARS1, KCTD12, KHDRBS1, KHSRP, KIF2A, KIF5B, KPNA2, KPNA3, KPNA4, KPNB1, KRT18, KTN1, KYNU, L1CAM, LAMP1, LANCL1, LAP3, LARP1, LARS1, LASP1, LBR, LDHA, LDHB, LETM1, LGALS1, LGALS3, LIMA1, LMAN1, LMNA, LMNB1, LMNB2, LMO7, LONP1, LPCAT1, LRPPRC, LRRC47, LRRC59, LSM12, LSM3, LTA4H, LUC7L2, LUC7L3, LYPLA1, MACROH2A1, MAGED2, MAGOHB, MAGT1, MAP1B, MAP2K2, MAP4, MAPK1, MAPRE1, MARCKS, MAT2A, MAT2B, MATR3, MCAM, MCM2, MCM3, MCM4, MCM5, MCM6, MCM7, MCTS1, MDH1, MDH2, ME1, MESD, METAP1, METAP2, MFAP1, MIF, MKI67, MPDU1, MPST, MRE11, MRPL15, MRPL19, MRPS23, MRPS27, MRTO4, MSN, MTAP, MTCH2, MTHFD1, MTHFD1L, MTREX, MYBBP1A, MYDGF, MYG1, MYH9, MYL6, MYO1C, MYOF, NAA15, NACA, NANS, NAP1L1, NARS1, NASP, NAT10, NCAPD2, NCAPH, NCBP1, NDUFAB1, NDUFB10, NDUFS1, NDUFS3, NES, NHP2, NIBAN2, NIN, NLN, NMT1, NNMT, NNT, NOLC1, NOMO1, NONO, NOP2, NPEPPS, NPM1, NQO1, NRAS, NRDC, NSF, NSUN2, NUCB1, NUCLEOLIN, NUDC, NUDT21, NUDT5, NUMA1, NUP133, NUP153, NUP155, NUP160, NUP188, NUP205, NUP214, NUP35, NUP50, NUP93, NUP98, OAT, OGDH, OLA1, OPA1, OTUB1, OXCT1, OXSR1, P3H1, P4HB, PA2G4, PABPC1, PABPC4, PABPN1, PAFAH1B1, PAICS, PAIP1, PAK2, PALLD, PARK7, PARP1, PC, PCBP1, PCBP2, PCMT1, PCNA, PCNP, PDAP1, PDCD5, PDCD6, PDCD6IP, PDE3A, PDHA1, PDHB, PDIA3, PDIA4, PDIA6, PDLIM5, PDLIM7, PDXK, PEBP1, PELP1, PEPD, PES1, PFAS, PFDN1, PFDN2, PFDN5, PFDN6, PFKM, PFKP, PFN1, PFN2, PGAM1, PGAM5, PGD, PGK1, PGLS, PGM1, PGRMC1, PGRMC2, PHB1, PHB2, PHGDH, PIR, PKM, PLA2G4A, PLAA, PLEC, PLIN3, PLOD1, PLOD2, PLS3, PMM2, PMPCA, PMPCB, PMVK, PNN, PNP, PNPT1, POLR2B, POLR2H, PON2, POR, PPA1, PPA2, PPAT, PPIA, PPIB, PPIH, PPM1G, PPME1, PPP1CA, PPP1CB, PPP1R12A, PPP2R1A, PPP2R2A, PPP3CA, PPP6C, PPP6R3, PRDX1, PRDX2, PRDX3, PRDX4, PRDX5, PRDX6, PRKACA, PRKAR2A, PRKCSH, PRKDC, PRMT1, PRMT5, PRPF19, PRPF6, PRPF8, PRRC1, PRRC2C, PSAP, PSAT1, PSMA1, PSMA2, PSMA3, PSMA4, PSMA5, PSMA6, PSMB1, PSMB2, PSMB3, PSMB4, PSMB5, PSMB6, PSMB7, PSMC1, PSMC2, PSMC3, PSMC4, PSMC5, PSMC6, PSMD1, PSMD11, PSMD12, PSMD13, PSMD2, PSMD3, PSMD4, PSMD5, PSMD6, PSMD7, PSMD8, PSME1, PSME2, PSME3, PSMG1, PTBP1, PUS7, PYCR1, PYCR2, PYGL, RAB10, RAB14, RAB5C, RAB6A, RAB7A, RACGAP1, RACK1, RAD23B, RALA, RALY, RAN, RANBP1, RANBP2, RANGAP1, RAP1GDS1, RARS1, RAVER1, RBBP4, RBM12, RBM14, RBM28, RBM3, RBM39, RBMX, RCC1, RCC2, RCN1, RDH11, RDX, RECQL, RELA, RHEB, RHOC, RNPEP, RPA1, RPL10A, RPL11, RPL12, RPL13, RPL13A, RPL14, RPL15, RPL17, RPL18, RPL18A, RPL19, RPL21, RPL22, RPL23, RPL23A, RPL24, RPL27, RPL27A, RPL28, RPL29, RPL3, RPL30, RPL31, RPL32, RPL34, RPL35, RPL35A, RPL36, RPL37A, RPL38, RPL4, RPL5, RPL6, RPL7, RPL7A, RPL8, RPL9, RPLP1, RPLP2, RPN1, RPN2, RPS11, RPS12, RPS13, RPS14, RPS15, RPS15A, RPS16, RPS18, RPS19, RPS2, RPS20, RPS21, RPS23, RPS24, RPS25, RPS27, RPS28, RPS29, RPS3, RPS3A, RPS5, RPS6, RPS7, RPS8, RPS9, RRM1, RRP12, RRP1B, RSL1D1, RTCB, RTN4, RTRAF, RUVBL1, RUVBL2, S100A10, S100A11, S100A13, S100A4, SAE1, SAFB, SAR1A, SART1, SBDS, SCAMP3, SCCPDH, SCP2, SCRN1, SDHA, SEC13, SEC16A, SEC22B, SEC23A, SEC24C, SEC31A, SEC61B, SEC63, SELENBP1, SEPTIN11, SEPTIN7, SEPTIN9, SERBP1, SERPINB5, SERPINB6, SERPINH1, SET, SF1, SF3A1, SF3A2, SF3A3, SF3B1, SF3B2, SF3B3, SFN, SFPQ, SFXN1, SH3BGRL, SH3BGRL3, SH3GL1, SHMT2, SKIC8, SLC16A3, SLC1A5, SLC25A10, SLC25A11, SLC25A13, SLC25A24, SLC25A3, SLC25A5, SLC25A6, SLC2A1, SLC38A5, SLC3A2, SLC7A5, SLIRP, SMAD2, SMARCC1, SMC1A, SMC2, SMC3, SMC4, SMS, SMU1, SND1, SNRNP200, SNRNP40, SNRNP70, SNRPA, SNRPA1, SNRPD1, SNRPD2, SNRPD3, SNRPE, SNRPG, SNU13, SNX1, SNX12, SNX3, SOD1, SOD2, SORD, SPCS3, SPR, SPTAN1, SPTBN1, SQSTM1, SRI, SRM, SRP14, SRP68, SRP72, SRPK1, SRPRA, SRPRB, SRRM2, SRRT, SRSF1, SRSF3, SRSF5, SRSF6, SRSF7, SSB, SSBP1, SSR1, SSR4, SSRP1, STIP1, STMN1, STOM, STOML2, STRAP, STT3A, STT3B, SUB1, SUCLG1, SUCLG2, SUGT1, SUMO1, SUPT16H, SURF4, SYNCRIP, TAGLN, TAGLN2, TALDO1, TARDBP, TARS1, TBCA, TBCD, TCEA1, TCOF1, TCP1, TECR, TES, TFRC, TGFBI, TGM2, THRAP3, TIMM44, TIMM50, TJP1, TKT, TLN1, TMED10, TMED7, TMED9, TMEM109, TMEM33, TMEM43, TMEM70, TMOD3, TMPO, TMSB10, TMX1, TNPO1, TNPO3, TOMM22, TOMM34, TOMM40, TOMM70, TOP1, TOP2A, TOR1AIP1, TP53BP1, TPD52L2, TPI1, TPM1, TPM3, TPM4, TPP1, TPP2, TPR, TPT1, TRA2A, TRA2B, TRAP1, TRIM25, TRIM28, TRIP13, TSN, TTLL12, TUBA4A, TUBB, TUBB2B, TUBB3, TUBB4A, TUBB4B, TUBB6, TUFM, TWF1, TXLNA, TXN, TXNDC17, TXNDC5, TXNL1, TXNRD1, U2AF2, UAP1, UBA1, UBAP2L, UBE2C, UBE2I, UBE2K, UBE2L3, UBE2M, UBE2N, UBE2T, UBE2V2, UBQLN1, UBQLN2, UBR4, UBXN1, UCHL3, UFM1, UGDH, UGGT1, UGP2, UHRF1, UMPS, UNC45A, UPF1, UQCRC1, UQCRC2, USO1, USP14, USP5, VAPA, VARS1, VASP, VAT1, VBP1, VCL, VCP, VDAC1, VDAC2, VDAC3, VIM, VPS29, VPS35, WARS1, WBP11, WDR1, WDR3, WDR36, WDR77, XPNPEP1, XPO1, XPO7, XPOT, XRCC5, XRCC6, YARS1, YBX1, YBX3, YWHAB, YWHAE, YWHAG, YWHAH, YWHAQ, YWHAZ, ZC3HAV1, ZFR, ZMPSTE24, ZNF207, ZNF622, ZYX

Column: cb6b00371_si_002.xlsx-ANOVA_sig_and_2_fold_change-Unnamed_1
Caption: cb6b00371_si_002.xlsx
Genes (56): AARS1, ABCF2, ARF4, ASNS, B2M, BLVRB, CAB39, CALU, CARS1, CDK1, CDKN2A, CNN3, COL3A1, CPSF7, CSDE1, CTSD, DNAJA1, DNMT1, EDIL3, EPRS1, GFPT1, GFUS, GOT1, HSPA5, HYOU1, IDH1, IMPDH1, JUP, KPNA2, LONP1, MARCKS, MKI67, NCAPD2, P4HB, PALLD, PDLIM5, PRDX5, PSAP, PUS7, PYCR1, RAB6A, RCN1, RRP12, SEC13, SEC16A, SEC22B, SEC31A, SEC61B, SMARCC1, SQSTM1, SRPRA, TOP2A, TP53BP1, UHRF1, USO1, WARS1
